Paper: PMC9204966
Gene lists read by software from the paper's tables and supplementary files (Rummagene). Names were converted to human gene symbols, whatever the organism studied; row order is not kept.

Column: 12864_2022_8647_MOESM9_ESM.xlsx-additional_file_9-Unnamed_1
Caption: “voltage-gated sodium channel complex”, “neuronal cell body” (Additional file 4). For instance, within the **9**  Additional file 9. Genes involved in the regulation of action potential that were up-expressed (p-value ≤ 0.01) by OA
Genes (11): ANK2, ANK3, CACNA1D, GNAQ, GPD1L, KCNA5, KCNC2, KCNIP1, RYR2, SCN1A, SCN2B

Column: 12864_2022_8647_MOESM13_ESM.xlsx-additional_file_13-Unnamed_1
Caption: (89 transcripts) and ATP biosynthetic process (20 transcripts) (Tables 3, Additional files 12 and **13**)  Additional file 13. Genes involved in tricarboxylic acid cycle, gluconeogenesis and ATP biosynthetic process that were down-expressed (p-value ≤ 0.01) by OA
Genes (36): ACO1, ACO2, ALDOC, ATP5F1A, ATP5F1B, ATP5F1C, ATP5F1D, ATP5MC1, ATP5MC3, ATP5ME, ATP5MG, ATP5PB, ATP5PD, ATP5PF, ATP5PO, CHCHD10, CS, DLST, ENO2, FH, IDH1, IDH2, IDH3A, IDH3B, MDH1B, OGDH, PCK2, PDHB, PGK1, SDHA, SDHB, SDHC, SLC25A11, SLC25A12, SUCLA2, SUCLG2

Column: 12864_2022_8647_MOESM10_ESM.xlsx-additional_file_10-Unnamed_1
Caption: in the GABAergic signalling pathway (up-regulated: cacna1a, gabra2, nf1, slc6a13) (Table 2, Additional file **10**)  Additional file 10. Genes involved in the regulation of the neurotransmitter levels that were up-expressed (p-value ≤ 0.01) by OA
Genes (28): ACHE, ALDH5A1, ASPNAT, CACNA1A, CACNA1B, COLQ, GABRA2, HRH3, HTR2B, LIN7A, LIN7B, LIN7C, NAPB, NF1, PDE1B, RAB15, RAB3C, RIMS1, RIMS2, RIMS4, SLC6A13, SNAP25, SNCAIP, STX1A, SYT7, TRPM7, UNC13A, WNT7A

Column: 12864_2022_8647_MOESM5_ESM.xlsx-additional_file_5-Unnamed_1
Caption: “neuron projection”, we found axonal function associated genes such as kinesin heavy chain isoform **5**  Additional file 5. Genes involved in neuron projection (including axon guidance and extension) up-expressed (p-value ≤ 0.01) in OA group
Genes (80): ADCY2, ALS2, APBB1, ARHGEF7, ATCAY, BACE1, BIN1, CACNA1A, CACNA1B, CDC42, CDK16, CDK5, CDK5R1, CLCN2, CLN3, CPLX1, CPLX2, DOCK4, DPYSL2, DST, DTNBP1, EPHA5, EPHA8, EPHB1, EPHB2, FRMPD4, FZD3, GABBR2, GABRA2, GABRG2, GAP43, GNAO1, GRIK2, GRIN3A, GRM5, HCN1, HCN2, HNRNPA3, KCNB1, KCNIP1, KCNN2, KCNQ4, KIF13B, KIF1A, KIF5A, KIF5C, KLC2, LDLRAP1, MAP1B, MAPK8IP1, MARK4, MYH10, MYO15A, MYO6, NEFH, NF1, NFIB, PDE2A, PLCG1, PRKACA, PRKCA, PTK2B, PTPN13, RAB27A, SCN2A, SCN8A, SEMA3A, SHANK1, SLC4A7, SLC8A1, SLC8A2, SPTBN4, SRCIN1, STX1A, SV2A, SYT1, TGFB2, TRIM9, UHMK1, VAMP2

Column: 12864_2022_8647_MOESM16_ESM.xlsx-additional_file_16-Unnamed_4
Caption: innate antiviral immunity, partially listed in Table 4 and more exhaustively in Additional file **16**  Additional file 16. Expanded version of Table 2 showing some significantly (p ≤ 0.01) differentially expressed genes related with innate antiviral immunity (not rigorous list) of the first generation (F1) of European Sea Bass (Dicentrarchus labrax) exposed for 2 years to intergenerational ocean acidification (OA; F0: 4-year OA-exposure). PRR: germline-encoded Pattern Recognition Receptors; ISG: Interferon-Stimulated Genes. FC: fold change expressed as Log2 FC. ↑: upregulated genes; ↓: downregulated genes. P-adjusted are p-values corrected for FDR with the Benjamini-Hochberg method. In the colum GO (Gene Ontology) term, F: molecular function, P: biological process; C: cellular component. Note: not every gene sequence possess an annotated Gene symbol
Genes (160): BSPRY, C1QL2, C1QTNF1, C1QTNF4, CASP1, CASP3, CASP6, CASP7, CASP8AP2, CASP9, CD209, CD40, CD9, CLEC10A, EIF2A, EIF2AK1, EIF2AK2, EIF4A3, EIF4B, EIF4EBP1, EIF4G2, EIF4H, EMG1, FASLG, FTSJ1, GATA3, GIMAP7, IFI30, IFI44, IFIT2, IL11RA, IL12RB1, IL13RA1, IL18R1, IL1R1, IL20, IL20RA, IL33R, IL34, IL36R, IL4R, IL6ST, IL7R, IRF2BP1, IRF2BP2, IRF4, IRF5, IRF6, IRF8, LITAF, MID2, NFIL3, NIP7, NLRC5, NMD3, NOD1, NOD2, NOP2, NWD1, PAK3, PAK4, PAK6, PML, PRKRIP1, RAI1, RPF2, RPL12, RPL13, RPL14, RPL17, RPL18, RPL18A, RPL19, RPL21, RPL22, RPL22L1, RPL23, RPL24, RPL27, RPL29, RPL30, RPL32, RPL34, RPL35, RPL35A, RPL36A, RPL38, RPL39, RPL4, RPL6, RPL8, RPL9, RPLP0, RPLP1, RPLP2, RPS10, RPS12, RPS13, RPS14, RPS16, RPS19, RPS2, RPS21, RPS25, RPS26, RPS27, RPS27A, RPS28, RPS29, RPS3, RPS4X, RPS6KA2, RPS6KA3, RPS6KA4, RPS6KA5, RPS6KB2, RPS7, RPS8, RPS9, RRBP1, RRP12, RRP1B, RSL1D1, SOCS1, SOCS3, SOCS5, SOCS6, SPRY1, SPRY2, SPRYD3, STAT6, THAP12, THAP4, THAP7, THAP8, TLR1, TNFRSF1A, TNFRSF1B, TNFRSF6B, TNFSF12, TNFSF13B, TNFSF15, TRADD, TRIM16, TRIM2, TRIM25, TRIM32, TRIM33, TRIM36, TRIM44, TRIM45, TRIM63, TRIM66, TRIM71, TRIM8, TRIM9, TRPM2, UBA52, WDR12, ZNF107

Column: 12864_2022_8647_MOESM12_ESM.xlsx-additional_file_12-Unnamed_1
Caption: biosynthetic process (89 transcripts) and ATP biosynthetic process (20 transcripts) (Tables 3, Additional files **12**)  Additional file 12. Genes involved in peptide biosynthesis and regulation of translation that were down-expressed (p-value ≤ 0.01) by OA
Genes (111): ACO1, ALOX5AP, APP, BCL3, COA3, EIF2A, EIF2B4, EIF2B5, EIF3A, EIF3B, EIF3C, EIF3D, EIF3F, EIF3I, EIF3L, EIF3M, EIF4A3, EIF4EBP1, EIF5, EIF5A, EPRS1, FAU, GCLC, GCN1, GTF2H2, KHDRBS1, MAGOH, MALSU1, MKNK2, MRPL10, MRPL11, MRPL12, MRPL14, MRPL15, MRPL16, MRPL17, MRPL19, MRPL20, MRPL23, MRPL24, MRPL27, MRPL3, MRPL30, MRPL32, MRPL34, MRPL35, MRPL36, MRPL37, MRPL4, MRPL48, MRPL9, MRPS10, MRPS11, MRPS12, MRPS14, MRPS17, MRPS18B, MRPS2, MRPS21, MRPS23, MRPS24, MRPS30, MRPS6, MRPS9, NAF1, NCBP1, NCBP2, NGDN, NOA1, PAIP2, QRSL1, RAD21, RPL10, RPL12, RPL13, RPL14, RPL17, RPL18, RPL18A, RPL21, RPL22, RPL22L1, RPL27, RPL29, RPL30, RPL32, RPL34, RPL35, RPL35A, RPL38, RPL4, RPL6, RPL8, RPL9, RPS12, RPS14, RPS16, RPS2, RPS26, RPS27A, RPS28, RPS3, RPS4X, RPS7, RPS8, RPS9, RSL1D1, SERP1, SPCS3, SSR1, TRMT6

Column: 12864_2022_8647_MOESM3_ESM.xlsx-additional_file_3-Unnamed_1
Caption: pH, bicarbonate transport and chloride homeostasis were significantly differentially expressed (Table 1, Additional file **3**)  Additional file 3. Genes involved in chloride homeostasis, bicarbonate transport and regulation of pH that are regulated (p value ≤ 0.01) by OA exposure
Genes (31): ABCC4, ANO1, ANO3, ANO5, ANO8, CACNA1A, CFTR, CLCN2, CLCN5, CLCN6, CLCN7, CLIC4, CLIC5, EDN1, FAM131A, GABRA2, GABRA4, GABRG2, GABRR2, GLRB, SLC12A2, SLC12A4, SLC12A5, SLC12A7, SLC4A10, SLC4A7, SLC4A8, SLC9A1, SLC9A2, SLC9A7, SLC9A9

Column: 12864_2022_8647_MOESM7_ESM.xlsx-additional_file_7-Unnamed_1
Caption: transcripts, were over-represented with OA-induced up-regulated genes (Fig. 3A, Additional file 6). Among the 18**7**  Additional file 7. Genes involved in the neurotrophin TRK receptor signalling pathway, glutamate signalling pathway and ephrin signalling pathway that were up-expressed (p-value ≤ 0.01) by OA
Genes (32): ADCY2, ADCY6, AGO2, AGO3, ARHGDIA, ARHGEF7, CALM1, CHN1, CREB1, EFNA5, EPHA5, EPHA7, EPHA8, EPHB1, EPHB2, ERBB4, FGD1, GAB1, GNAQ, GRIK2, GRIK5, GRIN2D, GRIN3A, KRAS, NGEF, PIK3R1, PRKACA, PTK2, RPS6KA3, SHC1, SHC3, VAV2

Column: 12864_2022_8647_MOESM14_ESM.xlsx-additional_file_14-Unnamed_1
Caption: transcripts, cell division (62 transcripts) and viral process (16 transcripts) (Fig. 3B, Additional file **14**)  Additional file 14. Genes involved in oxidation reduction process, organic substance catabolic process, mRNA catabolic pathway, cell division and viral process that were down-expressed (p-value ≤ 0.01) by OA
Genes (365): ABCD1, ABHD10, ACAD11, ACADL, ACADS, ACADSB, ACADVL, ACOD1, ACTR3, ACTR8, ADH5, ADHFE1, AFG3L2, AGMO, AIFM1, AIFM2, ALDH18A1, ALDH1A1, ALDH1A2, ALDH1A3, ALDH1L1, ALDH3B1, ALDH6A1, ALDH7A1, ALKBH3, ALKBH4, ALOX5AP, ANAPC11, ANAPC13, ANAPC2, ANAPC7, ATP5F1D, BCKDHA, BCKDHB, BHMT, BUB3, CAD, CALM1, CAPN3, CBS, CCNA2, CCNB1, CCNB2, CCNE1, CCNE2, CDC123, CDC16, CDC20, CDC34, CDC40, CDC42, CDCA7, CDK2, CDK9, CETN3, CKS1B, CNOT11, CNOT8, CNP, COIL, COQ6, COQ7, COX15, COXFA4, CREG1, CREG2, CRYL1, CRYZ, CRYZL1, CSNK1A1, CTBP2, CTBS, CUL1, CUL9, CYB5R3, CYB5R4, CYBRD1, CYLD, CYP20A1, CYP27A1, CYP51A1, DCPS, DECR1, DECR2, DEGS1, DHCR7, DHDH, DHFR, DHRS4, DHRS7B, DHX34, DHX8, DIO3, DIS3L, DLD, DNAJC10, DNASE1L3, DOHH, DTD2, DUS4L, DYNLT1, EDEM3, EGLN1, EGLN3, EHHADH, EIF4A3, ELOC, ENOSF1, ERCC3, ERO1A, ESD, ETF1, ETFDH, EXOSC10, EXOSC4, F8, FAH, FAXDC2, FBXL5, FBXO11, FBXO9, FDX1, FDXR, FMO5, FOXRED2, FUCA1, FZR1, G6PD, GALC, GAPDH, GAPDHS, GCDH, GFER, GLDC, GLUD1, GNAI1, GNG5, GNPDA1, GPD1L, GPX1, GPX3, GPX8, GRHPR, GSR, GYS1, HACL1, HADH, HADHA, HEPHL1, HEXB, HIBADH, HIBCH, HMGCR, HMOX1, HOGA1, HPSE, HSD17B10, HSD17B7, HSD17B8, HSD3B7, HSDL2, IAH1, IBA57, IDE, IMPDH2, ITPA, KDM5A, KDM5B, KDM7A, KIF23, KYNU, LIPA, LIPM, LRSAM1, LSM1, LSM2, LTA4H, MAEA, MAGOH, MAOA, MAU2, MCMBP, MDH2, ME3, MICU1, MSMO1, MSRA, MSRB1, MT-ND1, MTFR2, MTHFD1, MTHFD2, NAGA, NBAS, NCAN, NCAPD2, NCAPH, NCBP1, NCBP2, NDUFA5, NDUFA7, NDUFA9, NDUFB5, NDUFS1, NDUFS2, NDUFS3, NDUFS4, NDUFS5, NDUFS6, NDUFS7, NDUFV1, NDUFV2, NGLY1, NNT, NOCT, NQO1, NSDHL, NT5E, ODR4, OGDH, OGFOD1, OGFOD3, P3H1, P3H2, P3H3, P4HB, PAN2, PAN3, PAOX, PARD6G, PATL1, PCBD2, PCSK9, PDPR, PDS5A, PDS5B, PECR, PELO, PEX7, PGD, PGLS, PGM2, PHGDH, PHYHD1, PLA2G15, PLA2G4C, PLOD1, PLOD3, POLD1, POR, PPP1CB, PPP1CC, PPT1, PRDX1, PRDX3, PRDX4, PRDX5, PRDX6, PSEN1, PSMA5, PSMA6, PSMC2, PSMC3, PSMC6, PTGIS, PTGR1, PTGR3, PTGS1, PTPMT1, PXDN, PYCR1, PYROXD1, QDPR, QSOX1, RAP1B, RBX1, RCC2, RDH14, RDH5, RENBP, RETSAT, RNLS, RPE, RPL19, RPL23, RPL36A, RPL38, RPL39, RPS13, RPS14, RPS19, RPS25, RPS27, RPS29, RPS9, RRM1, RRM2, RTN4IP1, RUVBL1, SC5D, SDHA, SDR42E1, SEH1L, SFRP1, SHMT1, SKP1, SLC25A17, SLC37A2, SMG5, SMG8, SMOX, SMPD1, SNAP25, SNW1, SOD2, SORD, SPAM1, SPATA18, SQLE, SQSTM1, STEAP2, STEAP3, STT3B, SUOX, TKT, TM7SF2, TOP2A, TP63, TPP1, TSG101, TUBA1A, TUBA1B, TUBA1C, TUBB, TUBB4B, TXN2, TXNL1, TXNRD1, TXNRD2, UBA52, UBE2D2, UBE2I, UBE4B, UCHL1, UGDH, UQCRB, UQCRFS1, UQCRH, USP11, USP12, USP14, USP25, USP34, USP4, USP49, USP5, USP53, USP54, WWOX, XPNPEP1, XRN2, YPEL5, YWHAE, ZFP36L2, ZMPSTE24

Column: 12864_2022_8647_MOESM8_ESM.xlsx-additional_file_8-Unnamed_1
Caption: transcripts, were over-represented with OA-induced up-regulated genes (Fig. 3A, Additional file 6). Among the 1**8**  Additional file 8. Genes involved in the regulation of synaptic plasticity that were up-expressed (p-value ≤ 0.01) by OA
Genes (18): CABP1, CAMK2B, CDK5, CPLX2, EPHB2, GRIK2, KCNN2, MYO6, NF1, NPTN, RAB8A, RASGRF1, SHANK3, SHISA9, SLC24A2, SYNGR1, UNC13A, UNC13B
